Paper: PMC10577315
Source: Rummagene, which extracts columns of genes from supplementary tables. Genes are given as human symbols even where the study used another organism, and not in the table's order.

Column: main.nxml--Gene_region
Caption: genetically confirmed cases, the molecular diagnosis has a potential influence on the clinical management (**Table 3**)  Twenty-seven patients (75%) for whom the molecular genetic diagnosis influenced subsequent clinical managementNPHP4BBS9EYA1NFIACOL4A522q11.21 dupWT1SMARCAL1AGXTCTNSAQP2NPHS2NPHS1LMX1BPKHD1HNF1BPHKD1LAGE3PAX2
Genes (20): AGXT AQP2 BBS9 COL4A1 COL4A5 CTNS EYA1 HNF1B LAGE3 LMX1B NFIA NPHP1 NPHP4 NPHS1 NPHS2 PAX2 PKHD1 SMARCAL1 TBX6 WT1

Column: main.nxml--Gene
Genes (18): AGXT AQP2 BBS9 CALM1 COL4A5 CTNS EYA1 HNF1B LAGE3 LMX1B NFIA NPHP4 NPHS1 NPHS2 PAX2 PKHD1 SMARCAL1 WT1
